Paper: PMC8994495
Gene lists read by software from the paper's tables and supplementary files (Rummagene). Names were converted to human gene symbols, whatever the organism studied; row order is not kept.

Column: peerj-10-13148-s002.xlsx-Sheet1-Table_S1_ovarian_cancer-related_targets
Caption: of ovarian cancer were determined. Finally, 1,119 therapeutic targets for ovarian cancer were obtained (**Table S1**)  Ovarian cancer-related targets  Click here for additional data file
Genes (907): HSP90AA1 AMH PTHLH SOX2 RBP1 BRIP1 EBAG9 LCN2 RASSF1 MTOR NOTCH3 CEBPB RPS6KA2 LGALS1 SKP2 AGR3 PAPPA RPS4X S100A1 OCIAD1 INHBA PTGS2 SMAD4 SYCE1 EIF4EBP1 MSH5 TGM2 MAPK10 TMPRSS3 RAD51 NKX2-1 ERBB2 WFDC2 PPARG PTK2 PTPA VEGFC NLRP5 NCOA3 SOX3 GADD45A PAEP HSPD1 IL24 ZEB2 DIAPH2 CD247 CD44 TIMP2 RELA SATB2 TGIF2 SOCS3 FOXP2 ITGB3 ITGB1 AMBP DMRT3 NAPSA CDX2 TLR4 BCL2 MCL1 EGFR CD274 LGR6 SULF1 NANOG ILK POU5F1 FILIP1L IL10 ABCG2 HMMR GAST HMGB1 TERT POLG LEP PPM1D AURKA INS OFD1 CXCL12 IDH1 COMT PRSS21 HLA-A MSH2 ERBB4 KLK6 XPNPEP2 MAPK14 GHRH FOXE1 NPHP3 SGO2 EEF1A2 CALB2 SELENBP1 TNNC1 NR3C1 CDK4 VIM PIK3CA IL1A NAMPT SRY HMGA2 ADAMTS19 SMO DNMT3A APEX1 GDF15 CCND2 SDCCAG8 IGSF9B MIMS2 CUL1 SPINT1 FN1 CHD7 THEMIS2 VEGFA EPCAM GRN HSD17B1 TFPI2 NOS2 HSPA5 PTPN11 AKAP3 MSH3 CDK12 MFAP5 CLDN7 FOLR3 ATP7B BRCA2 FANCM CXADR RECQL BLM CDH13 PDGFRB XRCC2 MUTYH EWSR1 AIRE CHEK2 FLI1 ANXA5 DUSP1 MYH8 INHA FGF2 ACTC1 DES ABRAXAS1 IL18 ABCC1 FGF17 ERN1 JAK1 E2F1 NFKB1 NBR1 SPO11 PLAUR THBS1 INSR LPAR3 ZP3 ALB ESR1 TSC1 YBX1 GATA4 RAD51B CDH5 APC PXN FSHB TNFRSF10D YAP1 GALK1 WT1 HNF1B GPER1 DCK TNFAIP3 HDAC1 CDR2 ATM EIF2S2 ESRRA BIRC5 FIGLA IFNA1 MET PIK3CG LIPE TSC2 MAGEA1 GPR3 TGFB3 SMARCB1 DMPK SFRP4 BCL2L11 PTH LIMK1 TG FST FASLG AREG MYC KDM6A AMHR2 POSTN CYCS MARK1 TUBB GPC3 RET MSR1 NRIP1 PTPN1 FAN1 PXDN SMAD2 NFKBIA AKT2 SHBG ENO2 NCAM1 SP1 BMP2 TSPY1 C11orf65 ICAM1 FGF8 FGFR3 TFF1 RARB BECN1 PLAU CRP AKT3 KLK4 IGFBP3 TNFRSF19 WDR19 BMP6 CLDN3 BGLAP MCM9 CYP3A4 LYVE1 AFF2 FOXO3 TUSC3 SETD2 BAD H2AX MYCN GGT1 PRSS8 ERBB3 HELLS EPHA2 NOBOX OTUB1 ERCC2 SMARCA4 FOXO1 KLK3 PDCD1 CASP8 KISS1 RHOA VCP IL17A RFC2 TIMP1 MSLN PROKR2 DIABLO FSHR ZFTA GH1 CDKN2B TXN STRA8 KITLG MECOM MVP SNCG GPR68 CLDN14 NTRK3 AFP CTAG1B PMS1 CHEK1 CASP7 ALDH1A1 HFM1 NPHP1 CCNE1 ADIPOQ VAMP7 FOXM1 L1CAM BSG ELAVL1 OSR2 SPIN1 ERAL1 ARID1A FREM1 SHC1 KRT7 BMPR1B BCL2L1 TGFB1 VAV3 VSIG1 EPPIN SERBP1 CDC25A TWNK BUB1B THOC6 KLLN GHR RECK PALLD CTNNA1 GLI1 PDGFRA CYP17A1 IGF2 RPS6KB1 PTGS1 E2F2 DMC1 HMGA1 HSD3B2 E2F4 EZR WWOX CEACAM3 SPARC KDM4C NRAS RAD52 FBLN1 IL6 CSF3 SHOX HRAS DAZL USP8 PDPN MAP2K1 VDR TYMS KAT7 ANGPT2 CYP19A1 DIRAS3 EIF2B1 DACH2 SPP1 DPH1 LGALS3BP JAK2 ASNS KDR SMC1B CDC25C CGA TTR ALK ABL1 WNT4 MME KRT20 LOX ETS1 KRT19 TWIST1 S100B ANXA2 SAT1 CXCL10 VTN CXCR4 MUC4 EIF2B4 RAD21L1 GSTM1 ANGPT1 PRKAA2 CCNA2 DCAF17 ACTB HSPA1A RSPO1 IGFBP1 RINT1 CDK6 FGFR1 F7 TSG101 AKR1C3 KRT8 CASP3 REN EDN1 CGB3 MUC6 IGF2BP3 KRT18 DMRT1 PGR ALPP RAC1 XIAP FGF7 EDNRA WDR11 IGFBP2 RIN2 ACVR1B PRKCD SHH ENO1 FANCD2 FOLR1 MT-CYB KEAP1 HSPB2 JUN SDHB CASP10 EGF NANOS3 RB1 RGCC SYCP1 PRKN CTNNB1 RHOD TPO PREPL TGFBR1 CFLAR APAF1 MGMT PLG LMNA H2AC18 GNAS GALT SERPINB2 MLX PHF13 CD46 JUP SCGB2A1 CD8A CDKN1C MDM2 EIF4E IFT54 TUBB3 PSMC3IP GNRH1 RCBTB1 HGF IFITM1 PLAGL1 PGBD3 SMAD7 TGFBR2 SERPINA7 AKT1 MLANA SYP MRPS22 AXIN1 GREM1 ZEB1 PTCH2 ENG PCNA CUZD1 PGRMC1 XRCC1 CSF1R PTCH1 ICOSLG B4GALNT1 PTK2B TNFRSF10C NUP107 FSCN1 SERPINB5 IHH DUSP3 CTSB RETN ZNF268 CHGA ABCC2 CYP1A1 IL3 F2R KLK7 BARD1 PRKAR1A B2M CARS2 TEK LPAR2 PABIR3 IGF1 SPINK1 WNT10A MMP7 FASN FAS SPA17 BAP1 NTRK1 CEACAM7 CCR6 PTTG1 HPSE RARA ALMS1 POR PLCG1 SPAAR FAP OPCML PHB1 CTSL ARAF PRLR IL6R HSD17B2 MCM3AP CDH2 IL2 PAX2 LHX8 SDHD MSH6 RHOC FANCF IGFBP6 MAPK1 GNRHR SLPI LHCGR FLT1 IGFBP4 TIMP3 PLIN1 WRN LARS2 FOS TMEM14A LGALS3 MKI67 ACVR2A SYCP3 MAP3K1 MKS1 KLK10 EMSY TKT FGFR4 IRS2 CD24 XRCC3 RIPK1 CGB5 INHBB PRL GNRH2 SOD2 RASGRP1 CDKN2A MUC2 RAD51C TFRC KRAS FGFR2 JUND MUC1 AGPAT2 BAX TNF WNT5A TTI2 MMP9 ATP11B FOXL2 FLT4 KLK5 TP73 IGFBP5 LRRC56 ETV4 IL2RA EPRS1 TP53 CCBE1 SMAD3 SLC67A1 SEPTIN9 CSF2 NCOR1 KIT CDK2 GZMB ZP2 CHAC1 YOD1 TGFA HARS2 MACROD1 PIK3R1 SST ERCC1 CYP21A2 GCLC BRCA1 HSPB1 VTCN1 DDX4 RAN CCND1 SALL4 CYP11B1 PRKD1 STAT3 MEN1 TYMP OCIAD2 GDF9 UPK3A AARS2 MLH1 IRS1 POF1B PRKACG PTEN SERPINB11 E2F3 RSF1 AR MIF IDH2 HYAL3 FOXE3 STAG3 CD47 USF3 RNASET2 NTHL1 H1-3 LIG4 IGF1R TUG1 CDKN3 STAT1 TNFRSF10B CFAP47 CCL5 CCND3 SUFU PRSS1 ROR2 EIF4ENIF1 CCNG1 MSH4 CDH1 RAD50 CDKN2C NME1 SOHLH1 IFI27 DCN PMM2 CCL2 ROCK1 APOE SRA1 PALB2 BSCL2 HSD17B4 DAB2 CYP11A1 PLK1 DNMT1 CCN2 CLDN4 NOTCH1 FOXP3 HIF1A EIF2B3 KLK8 HDAC9 ZAR1L SNAI2 SQSTM1 LHB NF1 DHFR MMP1 IL7 CAV1 EZH2 DNMT3B ALOX5 ATR NRG1 PARP1 NRXN1 EPHB4 DICER1 ESS2 FANCG UGT1A1 PTPN13 USP9X NR5A1 GHRL KLRK1 PMS2 VEGFD NGF CXCL1 MTA1 SRC MLH3 TGFB2 RAD51D FANCC NES URI1 CEACAM5 UNC93A ZFHX4 BNC1 OXT NBN LIF SOHLH2 SLC35H1 BMPR1A CDH23 ZFPM2 GNAI2 ROR1 BEX3 HOXA11 POLR3H FH CTSD CCNB1 MAP2K4 PDGFRL GJA1 CBL HSPA4 ANXA4 SNAI1 NRP1 PAX3 PDGFD MAPK8 SLC31A1 CDKN1A IFNG STAR SRD5A1 CDK1 BMP15 MAPK3 DENND1A IQCB1 ANPEP CLU EIF2B5 MRE11 TET2 BID EIF2B2 FBXW7 CXCL8 LPAR1 NUPR1 MCM8 CHUK POLE BMP4 ZNF711 NPM1 GUSB CASP9 ERCC6 BMI1 PROM1 CLPP TNFSF10 PPP2R1A RAF1 RRAS2 MUC5AC PRKCA TP63 SIRT1 SPIDR HP PIK3CB OVCA2 IL4 ZNF217 HSD3B1 NPHP4 TMEM97 FGF1 CASP2 ABCB1 GSTP1 NACC1 PDCD4 PTH1R TOP2A PAK2 SOX9 SOX14 PRKACA NR0B1 CYP1B1 BCL3 CDC42 ZIC4 BOK CD34 BRAF CPEB1 HPN IL1B TP53BP1 REC8 ST14 TNFRSF10A SERPINE1 CLEC3B FMR1 F5 ZNF304 TOP1 MMP14 POMC GRP ANOS1 NQO1 PECAM1 KISS1R RAB25 FNDC8 SLC2A1 INVS SNCA RUNX3 RAD54L CEP164 STK11 MUC16 SERPINA3 RNF43 HBEGF GAPDH ANXA3 MTHFR ITGAV CEP290 ATP7A DHH SLC22A16 THBD CD40 ESR2 CDKN1B MMP2 CSF1 XPA PAX8 NCOA4
